Paper: PMC12493225
Source: Rummagene, which extracts columns of genes from supplementary tables. Genes are given as human symbols even where the study used another organism, and not in the table's order.

Column: main.nxml-Table_2-Protein
Genes (10): C4BPB, C1QC, ORM2, AFM, AZGP1, SERPINA5, LGALS3BP, APOA1, SERPING1, FGA
